Paper: PMC6249926
Gene lists read by software from the paper's tables and supplementary files (Rummagene). Names were converted to human gene symbols, whatever the organism studied; row order is not kept.

Column: 12931_2018_Article_922.nxml--Unnamed_0
Caption: The effect of viral infection on group median cytokine data are shown in Table **4**  Effect of viral infection on nasal lavage mRNA and protein expressionmRNACXCL8CXCL10IRF7RIG-IMDA5BinaryTLR3IFN-λ1ProteinIL-4IL-13sICAM1CCL2CCL4CCL5CCL20CCL24
Genes (13): CCL24 TLR3 IFIH1 IL4 IRF7 RIGI CXCL8 CCL4 CCL20 CXCL10 IL13 CCL2 CCL5
